Paper: PMC4359337
Source: Rummagene, which extracts columns of genes from supplementary tables. Genes are given as human symbols even where the study used another organism, and not in the table's order.

Column: oncotarget-06-1865.nxml--Gene_Symbol
Caption: including 8 SNPs and 46 transcripts were identified in all four eQTL analyses. Table **2**  47 associations between 8 SNPs and 46 transcripts in eQTL analysisCSF1ZNF593RUNX3VAMP8QPCTTNS1ROBO2EAF2PCDHB16GFPT2HIST1H2AJCRISPLD1NOVORM1 /// ORM2PTGS1ANGPTL2CXCL12GRK5LRRC32COL4A2SORDMAP1ACSPG4MESP1SMTNL2FHOD3DMPKPRNDGSTT2FBLN1IL1RAPL1L1CAMTPM3FOXD1STC2ORM1SLC26A4CPSLPIEPB41L4AMUC3AFCER1AACTC1CYP4F2HHIP
Genes (43): ACTC1, ANGPTL2, COL4A2, CP, CRISPLD1, CSF1, CSPG4, CXCL12, CYP4F2, DMPK, EAF2, EPB41L4A, FBLN1, FCER1A, FHOD3, FOXD1, GFPT2, GRK5, GSTT2, H2AC14, HHIP, IL1RAPL1, L1CAM, LRRC32, MAP1A, MESP1, MUC3A, ORM1, PCDHB16, PRND, PTGS1, QPCT, ROBO2, RUNX3, SLC26A4, SLPI, SMTNL2, SORD, STC2, TNS1, TPM3, VAMP8, ZNF593
